Paper: PMC3504151
Gene lists read by software from the paper's tables and supplementary files (Rummagene). Names were converted to human gene symbols, whatever the organism studied; row order is not kept.

Column: pone.0049705.s002.xls-Sheet1-Unnamed_9
Caption: tumour transcriptome that we reduced to 85 after removing isoforms of the same fusions (**Table S2**)  List of fusions suggested by the deFuse algorithm. (XLS)  Click here for additional data file
Genes (57): ACAN ANGPTL6 AP2S1 ATP6V0C B3GALNT2 B9D1 C2CD3 C6orf47 CCNI CD99 CDX1 COTL1 DELE1 DGUOK EMC10 ERCC6L2 FCN2 FGFRL1 FOXO6 GP1BA GSE1 GUCA1A IDUA IGFBP4 IRF2BP2 KCNQ1 KDELR1 LAPTM5 MAPK9 MRPL20 MTG1 MXRA8 PAPLN PDZD11 PEAR1 POU5F1 PTGIR REM1 RPL17 RPS18 SEC61A2 SLC16A8 SLC1A7 SLC29A1 SMG5 SMOX SPG21 STAT5B SYNE3 TIMP3 TMEM41A TRIM5 TSLIG2 TTLL12 VPS45 ZBTB11 ZNF385C

Column: pone.0049705.s002.xls-Sheet1-Unnamed_10
Caption: tumour transcriptome that we reduced to 85 after removing isoforms of the same fusions (**Table S2**)  List of fusions suggested by the deFuse algorithm. (XLS)  Click here for additional data file
Genes (50): ACAN ANKDD1A ANKRD65 BAG6 BAIAP2L2 BGN CALM3 CASP8 CD99 CDX1 CHRNE CHSY1 DHX58 DLX4 DVL1 EPN2 FGFRL1 FHL2 GRIN2D HBG2 HSP90AB1 IGSF9B JOSD2 KLHL36 LIPH LRRC71 NUDT5 NUMB PAQR6 PCDH12 PDE4DIP PDGFRB PLEKHO1 PODN POU5F1B PPAN-P2RY11 RAB13 RAB41 RAB7A RGPD2 RPL24 SCMH1 SEPTIN11 SGCA SH3D19 SMOX STAT5A TBC1D24 TENT5D TTLL12
